Paper: PMC5954397
Gene lists read by software from the paper's tables and supplementary files (Rummagene). Names were converted to human gene symbols, whatever the organism studied; row order is not kept.

Column: PJMS-34-457.nxml--Acute_leukemia
Caption: A separate defined panel of monoclonal antibodies was used for acute and chronic leukemia (**Table-I**)  Panels of antibodies for immunophenotyping of acute and chronic leukemiaCD3CD4CD5CD7CD10CD19CD20CD23CD25CD45CD79aZAP70KAPPALAMBDAFMC7
Genes (14): ANPEP CD19 CD33 CD34 CD4 CD5 CD7 CD8A DNTT FCGR1A KIT MME MPO PTPRC

Column: PJMS-34-457.nxml--Chronic_leukemia
Genes (9): CD19 CD4 CD5 CD7 FCER2 MME MS4A1 PTPRC ZAP70
